Gene lists read by software from the paper's tables and supplementary files (Rummagene). Names were converted to human gene symbols, whatever the organism studied; row order is not kept.

Genes (216): MRPS7, CHD7, EIF3M, UTP18, SLFN13, UTP4, SRFBP1, SART3, LTV1, METTL16, ERN2, PES1, NPM1, DCAF13, C1QBP, NLE1, DDX21, SNRPC, MPHOSPH10, PRPF19, EXOSC7, NUDT16, EIF3J, GNL3L, GNL2, RIOX2, TSR1, USP36, EXOSC2, NOB1, EIF3I, NUFIP1, IMP3, RRS1, DKC1, RPUSD2, MRPL20, EIF6, RUVBL1, FTSJ3, MRPS2, IMP4, PAN2, MRM1, EIF3B, RRP7A, NOP16, RPS10, THUMPD1, GEMIN5, PRMT5, CEBPZ, SUV39H1, NPM3, SHQ1, PELO, CLP1, TICRR, UTP15, GEMIN6, FASTKD2, GRB7, PAK1IP1, WDR36, NOP14, WDR74, BOP1, BCCIP, TFB2M, EBNA1BP2, NAF1, EIF4A3, DIS3, MYBBP1A, TBL3, UTP6, NOL11, WDR18, SF3A3, EIF3CL, NHP2, SNRPD1, RBFA, NOC4L, MPHOSPH6, GTPBP4, RSL1D1, UTP14A, NGDN, ANG, EXOSC5, MRPS9, SNRPF, RRP15, RPS17, MPV17L2, RNASEL, CELF3, LYAR, OGFOD1, HEATR1, SNRPD3, G3BP1, DDX28, SRPK1, POLR1B, DDX56, NSUN5, GEMIN4, MDN1, FBL, DHX9, ABCE1, REXO4, EXOSC4, SMN1, RPS27L, LAS1L, RPF1, HSP90AB1, EIF5, CELF2, RBMX, PIH1D2, TSR3, GTF3A, MALSU1, LSM6, RIOK1, DHX30, DDX51, PDCD11, DDX39B, RPF2, DDX31, SNRPE, DHX37, NCBP1, UTP3, EXOSC3, PATL2, NOL6, NAT10, NOM1, WDR43, WDR12, SNU13, EIF3C, URB2, DDX1, HSP90AA1, GTF3C6, CAVIN1, MRM3, NSA2, KRI1, DDX49, SLX9, UTP11, RCL1, AGO4, RRP1, GEMIN7, NOP58, DROSHA, UTP25, PWP1, NOLC1, RRP1B, UTP20, NUP88, GTF3C4, SRSF1, NUCLEOLIN, PPAN, STRAP, NOP56, PA2G4, DDX27, EMG1, NOL8, DIMT1, MRPL11, SAMTOR, ATM, BRIX1, SURF6, RUVBL2, BYSL, WDR75, GAR1, MRTO4, URB1, WBP11, SLFN14, ISG20, CELF5, MAPT, NOL3, NOC2L, RRP9, BMS1, RAN, FDXACB1, NIP7, EIF2S1, RPL3L, NOL10, NIFK, BUD23, ESF1, MRM2, ZNHIT6, SENP3, WDR3, SDAD1
Column: NIHMS2071223-supplement-Supplementary_Tables.xlsx-Supp_Table_S6-Fig_5B_FPKM-Genes_of_Webgestalt_GO_Term_Biological_Processes_Ribosome_Biogenesis

Genes (199): EIF4E, RPLP0, ETF1, PSMD8, PSMA1, SLC25A3, GOT2, LDHA, G3BP1, KPNB1, ODC1, HNRNPA3, TXNL4A, EEF1B2, PSMB3, NME1, AIMP2, NAP1L1, MYC, TFDP1, RPL14, CAD, CCNA2, PRDX3, SRSF7, DEK, SRSF3, SET, PSMC4, MCM2, ILF2, BUB3, SF3B3, HNRNPD, MRPL23, MCM6, RPL34, PGK1, LSM2, PSMD1, UBE2L3, SERBP1, HNRNPU, RUVBL2, USP1, RRP9, RPL22, RAD23B, RNPS1, CYC1, HDDC2, RANBP1, PSMB2, CANX, CDC20, PABPC4, CNBP, EIF4A1, EIF1AX, MCM5, IARS1, CUL1, STARD7, UBA2, PSMD7, VBP1, PPIA, YWHAQ, SNRPB2, EIF3D, TRIM28, EIF2S1, EIF3J, RSL1D1, SSBP1, LSM7, AP3S1, EPRS1, SRSF1, ERH, PABPC1, EIF4G2, SMARCC1, EIF4H, NOLC1, RACK1, SNRPA1, PHB2, KARS1, XRCC6, NCBP2, RPL6, PTGES3, PCBP1, DDX21, PRPS2, SNRPD2, TOMM70, HSPE1, TUFM, EXOSC7, NPM1, XPO1, VDAC1, RPS6, UBE2E1, TCP1, RRM1, RFC4, RPS5, PRPF31, PSMA2, PSMA4, GLO1, DUT, HNRNPR, HPRT1, CSTF2, IFRD1, POLD2, MCM4, FBL, NCBP1, PSMA7, PPM1G, PSMD14, C1QBP, NHP2, EIF2S2, HNRNPC, H2AZ1, CDK2, EIF3B, PA2G4, TYMS, XPOT, MRPL9, FAM120A, PSMD3, RPS2, PCNA, SSB, NDUFAB1, CLNS1A, GSPT1, COPS5, SNRPA, MRPS18B, SF3A1, ABCE1, SRM, SYNCRIP, PSMA6, CBX3, KPNA2, SNRPD1, TRA2B, ORC2, MAD2L1, COX5A, RAN, PSMC6, U2AF1, NOP16, CTPS1, MCM7, CCT4, POLE3, RPS3, HDGF, HNRNPA2B1, APEX1, HDAC2, CCT5, CDK4, DHX15, HSP90AB1, SRSF2, GNL3, RPS10, TARDBP, HSPD1, CCT2, HNRNPA1, CCT7, IMPDH2, VDAC3, SRPK1, DDX18, SNRPG, NOP56, CCT3, SNRPD3, PRDX4, CDC45, ACP1, RPL18, PWP1, YWHAE
Column: NIHMS2071223-supplement-Supplementary_Tables.xlsx-Supp_Table_S8_MYC_TAR-V1_FPKM-Genes_of_HALLMARK_Pathway_MYC_TARGETS_V1

Genes (57): TCOF1, GNL3, NOP56, AIMP2, FARSA, SRM, RRP9, HK2, LAS1L, NOLC1, PES1, CBX3, IMP4, UTP20, MPHOSPH10, MYBBP1A, PPAN, NPM1, PPRC1, DDX18, NDUFAF4, SLC19A1, PUS1, HSPE1, DCTPP1, NIP7, WDR74, FASTKD4, EXOSC5, BYSL, PLK1, NOP2, PLK4, MAP3K6, PRMT3, CDK4, RRP12, NOP16, PA2G4, UNG, MCM5, TMEM97, HSPD1, SLC29A2, NOC4L, MYC, GRWD1, WDR43, IPO4, SORD, RCL1, DUSP2, SUPV3L1, TFB2M, MRTO4, RABEPK, MCM4
Column: NIHMS2071223-supplement-Supplementary_Tables.xlsx-Supp_Table_S9_MYC_TAR-V2_FPKM-Genes_of_HALLMARK_Pathway_MYC_TARGETS_V2

Paper: PMC12042756
